Paper: PMC6535852
Source: Rummagene, which extracts columns of genes from supplementary tables. Genes are given as human symbols even where the study used another organism, and not in the table's order.

Column: ECAM2019-3104741.nxml--Targets
Caption: CZD, which, on the other hand, inhibit CTNNB1, AXIN1, SRC, MAPT, SP1, and estradiol (**Table 3**)  Nature of action of functional targets of CZD acquired via STITCHCTNNB1AXIN1NCOA3SRCMAPTSP1BRCA1NTF4Estradiol
Genes (10): ESR1 BRCA1 NCOA3 SP1 MAPK1 EP300 SRC CHRM1 ESR2 CTNNB1

Column: ECAM2019-3104741.nxml--Targets_1
Genes (11): HTR2A AXIN1 CHRM5 MAPK3 NTF4 NTRK2 SLC6A4 HTR2C CYP1A2 GSK3B MAPT

Column: ECAM2019-3104741.nxml--Functional_targets
Genes (8): NCOA3 MAPT BRCA1 AXIN1 CTNNB1 NTF4 SP1 SRC
